Paper: PMC10984114
Gene lists read by software from the paper's tables and supplementary files (Rummagene). Names were converted to human gene symbols, whatever the organism studied; row order is not kept.

Column: KVIR_15_2329447.nxml-Table_4-target_gene
Genes (12): ACTB, ASH1L, ASTN2, CAV1, CYP1A1, IDH1, IFNAR1, KITLG, KRT25, MIP, OXT, OXTR
